Gene lists read by software from the paper's tables and supplementary files (Rummagene). Names were converted to human gene symbols, whatever the organism studied; row order is not kept.

Genes (6): CCL13, CCL17, CCL18, CCL26, MMP12, TDO2
Column: 13555_2025_1481_MOESM1_ESM.pdf-0-Protein

Paper: PMC12354421
